Source: Rummagene, which extracts columns of genes from supplementary tables. Genes are given as human symbols even where the study used another organism, and not in the table's order.

Genes (1080): AACS, AADAC, ABAT, ABCA1, ABCA3, ABL2, ABLIM3, ABTB2, ACAP1, ACHE, ACKR3, ACOT1, ACOT4, ACRBP, ACSL4, ACSS2, ADAM12, ADAMTS13, ADAMTSL4, ADARB1, ADGRF4, ADM, ADM2, ADPRH, AFAP1L1, AFF1, AGAP2, AGO4, AGPAT4, AGR2, AHNAK, AHNAK2, AK4, AK7, AKAP12, AKAP19, ALDOA, ALDOC, ALPK3, AMH, AMOTL1, AMPD3, ANGPTL4, ANK2, ANKRD37, ANKS1B, ANKZF1, ANO6, ANO7, ANO9, ANXA4, ANXA8, AP1G2, APBB1IP, APC2, APOL1, APOL2, ARC, ARFGEF3, ARG2, ARHGAP26, ARHGAP29, ARHGAP31, ARHGAP4, ARHGAP45, ARHGEF2, ARHGEF28, ARHGEF37, ARHGEF6, ARID5A, ARK2C, ARL10, ARLN, ARMCX4, ARRDC3, ARRDC4, ARSD, ARVCF, ASIC3, ATCAY, ATF3, ATG9B, ATOSA, ATOSB, ATP6V0A4, ATP6V0D2, ATP6V1C2, ATP8B3, ATRNL1, B3GALT4, B3GALT5, B3GNT3, B3GNT4, B3GNT5, B4GALNT2, BACE2, BACH1, BAIAP3, BARX1, BBC3, BCL10, BCL2A1, BHLHA15, BHLHE40, BHLHE41, BIK, BIRC2, BIRC3, BMAL1, BMP2, BMP6, BMPER, BMPR2, BNIP3, BNIP3L, BRICD5, BRSK1, BRSK2, BSPRY, BTG1, BTN2A2, C10orf90, C11orf86, C1QL1, C1QL2, C1RL, C2orf72, C2orf81, C2orf92, C6orf132, C8orf58, CA12, CA13, CA9, CACNA1B, CACNB1, CACNB3, CALD1, CALHM5, CAMK1D, CAMK2N1, CAPN12, CARD6, CARMIL2, CASKIN1, CAVIN3, CCDC154, CCDC183, CCDC184, CCDC198, CCDC68, CCDC92, CCL26, CCL28, CCN3, CCN5, CCNG2, CCR10, CCSER2, CD163L1, CD24, CD9, CD96, CDA, CDCP1, CDH3, CDK18, CDKL2, CDKL5, CDYL2, CEACAM19, CEBPD, CELF2, CELSR3, CEMIP, CEP85L, CFAP251, CFAP58, CFAP96, CHAC1, CHD2, CHD5, CHIC2, CHRDL2, CHRM4, CHRNB1, CHST13, CIART, CIB1, CIC, CIMAP1B, CITED2, CKB, CLDN3, CLEC2B, CLIC3, CLIC6, CLIP3, CLK1, CMKLR2, CNIH3, COL13A1, COL4A3, COL4A4, CORO2A, CORO2B, COX6B2, COXFA4L3, CP, CRABP2, CRB3, CREB3L1, CREB3L2, CREB5, CREBRF, CRIP2, CRLF2, CRMP1, CSF2RA, CSGALNACT2, CSPG4, CSPG5, CSRNP1, CSRP2, CSTB, CTF1, CTHRC1, CTSK, CXCL8, CXCR4, CYB5D2, CYGB, CYP26A1, CYP26B1, CYP51A1, CYRIA, CYS1, DACT1, DAPK1, DARS1, DDIT3, DDIT4, DDIT4L, DDR2, DEGS2, DENND2A, DENND4C, DENND6B, DIPK2A, DIRAS1, DISP2, DLK2, DLX4, DMBX1, DMKN, DMRTA1, DMTN, DNAAF9, DNAH11, DNAJB2, DNAJB9, DNAJC18, DNAL4, DNER, DNHD1, DNTTIP1, DOK3, DORIP1, DPYSL2, DPYSL4, DSC2, DSP, DUSP1, DUSP16, DUSP8, DYNC2I1, DYRK1B, DYSF, ECM2, EDEM1, EDIL3, EFEMP2, EFHD2, EFNA1, EFNA3, EGFR, EGLN1, EGLN3, EGR1, EHD2, EIF2AK3, ELL2, ELOVL7, ENO2, ENTREP1, EPAS1, EPOR, ERFE, ERO1A, ERRFI1, ESCO1, ESR2, ETS1, ETS2, EVC2, EVI5L, EXOC3L2, F3, FA2H, FADS1, FADS2, FAM107B, FAM117A, FAM131C, FAM13A, FAM13B, FAM162A, FAM167A, FAM177B, FAM229A, FAM43B, FAT4, FBXL16, FBXL8, FBXO41, FER, FGF11, FGF5, FHIP1A, FICD, FLVCR2, FMNL2, FNDC3B, FOS, FOSB, FOXD1, FOXN3, FOXP1, FRAS1, FRMD3, FRMD6, FSCN2, FSD1L, FUT1, FZD8, G0S2, GABARAPL1, GAL3ST1, GALNT12, GALNT18, GARIN1A, GATA5, GATA6, GATM, GBE1, GBP2, GCNT4, GDPD5, GDPGP1, GEM, GFAP, GGACT, GIPC3, GJB3, GLIPR1, GLRX, GLS, GLTP, GNG4, GOLGA7B, GOLGB1, GOLT1A, GPATCH2L, GPER1, GPI, GPR146, GPR155, GPR160, GPR176, GPRC5A, GRAMD2B, GRB10, GREM1, GRIN3B, GTF2IRD2, GTF2IRD2B, GYS1, H1-0, H2BC15, H2BC6, H3C6, H4C8, H6PD, HAVCR1, HCAR2, HCAR3, HDAC5, HDAC9, HEATR4, HECA, HERC3, HERPUD1, HES4, HHIPL1, HILPDA, HIP1, HIVEP2, HK1, HK2, HLA-B, HMGCR, HMGCS1, HNF1B, HOOK1, HPCA, HPS3, HR, HRH1, HSD17B7, HSD3B7, HSF4, HSPA2, HYAL3, IBTK, ICAM1, IDH2, IDI1, IFNAR2, IFNLR1, IGDCC4, IGFBP1, IGFBP3, IGLON5, IL11, IL17RE, IL1RAP, IL21R, IL31RA, IL6, INA, INHBA, INSIG1, INSIG2, IPMK, IQANK1, IRF2BP2, IRF4, IRS2, ISG20, ISM2, ITGA1, ITGA2, ITGA5, ITGB3, ITGB4, ITPKA, ITPR1, IZUMO4, JAG2, JAZF1, JCAD, JUN, JUNB, JUND, KANK3, KANSL1L, KAT6B, KCNC3, KCNK3, KCNQ3, KCNS3, KCP, KCTD11, KCTD9, KDM3A, KDM4B, KDM4C, KDM5B, KDM6B, KDM7A, KIF1A, KLF11, KLF12, KLF4, KLF5, KLF6, KLF7, KLHDC7B, KLHL24, KLHL35, KMO, KPNA7, KRCC1, KRT19, KRT34, KRTAP4-1, L1CAM, LAMB3, LAMC2, LASP1NB, LBH, LBX2, LDHA, LDLR, LGALS3, LGALS4, LGALS8, LGI2, LGSN, LHFPL4, LIF, LIMCH1, LIMS2, LIPG, LIPT2, LMNTD2, LNPK, LNX1, LOX, LOXL2, LOXL4, LPCAT1, LPIN1, LPXN, LRIG1, LRP1, LRRC3, LRRC61, LRRC75B, LSR, LSS, LTBP4, LURAP1L, LYPD3, LYSMD3, LZTFL1, LZTS3, MACO1, MAFF, MAFK, MAP1LC3B, MAP1LC3B2, MAP2K1, MAP3K15, MAP3K21, MAP6, MAP7, MAPK13, MAPT, MAST1, MATK, MATN3, MBNL2, MCL1, MEF2A, MEGF6, MEIOB, MEIS3, METTL26, MFSD12, MGLL, MIDEAS, MIMS1, MINDY2, MITF, MMP1, MMP10, MNMIP1, MOB3A, MOXD1, MPI, MROH1, MSMO1, MT1E, MT1F, MT1X, MT2A, MT3, MTSS1, MTUS1, MUC1, MUC3A, MVD, MXD1, MXD4, MXI1, MYADM, MYCL, MYH15, MYH16, MYL9, MYLK4, MYO15B, MYO1D, MYO1E, MYO7A, MYOM3, MYORG, N4BP2, N4BP3, NAB2, NAGS, NATD1, NAV2, NCCRP1, NCR3LG1, NDRG1, NEBL, NEDD4, NEFL, NEK6, NEURL1, NEURL3, NFASC, NFATC2, NFIL3, NGEF, NIBAN1, NID1, NID2, NIM1K, NIPAL1, NKAIN1, NMRK1, NOG, NOL3, NOTUM, NOX5, NOXA1, NPC1, NPHS1, NPIPB6, NPR1, NPTX1, NR1D1, NR4A2, NR4A3, NR5A2, NREP, NRN1, NRSN2, NT5E, NUDT13, NUDT18, NYAP1, OBSCN, OBSL1, ODAD4, OLAH, OLFML2B, OPN3, OPRL1, OPTN, ORAI3, OSMR, OTUB2, P2RY11, P3H2, P4HA1, P4HA2, PADI2, PAG1, PAK3, PAM, PAQR6, PARP3, PCBP3, PCGF5, PCK2, PCLO, PCMTD1, PCOLCE, PCSK9, PDCD1LG2, PDCD4, PDE1C, PDE2A, PDE9A, PDGFB, PDIA5, PDK1, PDK3, PDLIM2, PDXK, PDZD4, PDZD7, PDZK1IP1, PEA15, PERP, PFKFB3, PFKFB4, PFKL, PFKP, PGAM1, PGK1, PGM1, PHF21A, PIGA, PIK3IP1, PIP5KL1, PITPNC1, PKD1L2, PLA2G4C, PLAG1, PLAT, PLAUR, PLCXD1, PLEKHA2, PLEKHA4, PLEKHG1, PLEKHG5, PLIN2, PLOD2, PLXNA3, PLXNB3, PNCK, PNMA2, PNPLA3, PNRC1, POFUT4, PORCN, POU5F1, PPFIA4, PPP1R13L, PPP1R15A, PPP1R3B, PPP1R3C, PPP1R3E, PPP1R3G, PPP2R3A, PPP2R5B, PPTC7, PRDM8, PRKAG2, PRKAR1B, PRR36, PRR5L, PRRG4, PRSS16, PRSS27, PRTN3, PRUNE2, PSD4, PSORS1C1, PSTPIP1, PTGS1, PTGS2, PTH1R, PTK6, PTPRB, PTPRE, PTPRH, PTPRN, PTPRN2, PTPRR, PXDN, PYGL, PYGM, QSOX1, RAB20, RAB33A, RAB39B, RAB40C, RAB42, RAB6A, RAB6B, RAB9A, RAP1GAP2, RAPGEF4, RARA, RASIP1, RASSF2, RASSF7, RBCK1, RBKS, RBPJ, RCOR2, REPS2, RERG, RETREG1, RFX7, RGS11, RHBDL2, RHCG, RHOB, RHOF, RHOU, RIMKLA, RIOK3, RIT1, RLF, RND3, RNF112, RNF122, RNF208, RNF215, RNF227, RNF24, ROBO3, RORA, RRAD, RRAGA, RRAGD, RSPH3, RSPH9, RTKN, RTL5, RTL8B, RTL8C, RTN2, RTN4R, RTN4RL2, RUNX1, RYR1, S100A4, S1PR4, SACK1A, SALL4, SAMD4A, SAMTOR, SAP30, SARM1, SAV1, SBK2, SBK3, SC5D, SCARB1, SCARF1, SCD, SCG5, SCN3B, SCX, SDC4, SDK1, SDK2, SEC14L2, SEC14L4, SEC61G, SEMA3B, SEMA4B, SERINC2, SERPINB8, SERPINE1, SERPINI1, SERTAD2, SESN2, SETBP1, SFXN3, SGIP1, SH3BP2, SH3GL3, SHANK2, SHB, SHC2, SHC3, SHH, SHISAL1, SIK1, SIRPA, SIRPB1, SLAMF7, SLC16A12, SLC16A13, SLC16A3, SLC17A7, SLC1A1, SLC25A23, SLC25A36, SLC25A45, SLC27A3, SLC29A4, SLC2A1, SLC2A3, SLC2A6, SLC33A1, SLC38A2, SLC38A5, SLC41A2, SLC45A1, SLC5A3, SLC6A13, SLC6A20, SLC6A3, SLC6A6, SLC6A8, SLC6A9, SLCO1B1, SLCO1B3, SLCO4A1, SLCO4C1, SLFN5, SMAD7, SMIM14, SMPDL3A, SMTN, SMYD2, SNAP91, SNORC, SNTA1, SNTB1, SNX29, SNX33, SOD2, SOX9, SPAG4, SPMAP2, SPMIP4, SPNS2, SPOCD1, SPOCK2, SPRED3, SPRY1, SPRY3, SPTB, SPTBN5, SPX, SRCIN1, SSBP2, STARD4, STC1, STC2, STEAP3, STX11, SUSD1, SYNC, SYNE1, SYNE2, SYNGR3, SYT1, SYT12, SYT13, SYT5, SYTL2, TBC1D22A, TBC1D3L, TBC1D8, TBC1D8B, TC2N, TCAF2, TCAP, TCEA3, TCF7L1, TCP11L2, TES, TESK2, TF, TFR2, TGFB1I1, TGFBI, TGFBR1, THBS3, THEMIS2, THRB, TIMD4, TINAGL1, TIPARP, TLCD2, TLE6, TM4SF19, TMEM102, TMEM132B, TMEM140, TMEM141, TMEM145, TMEM154, TMEM156, TMEM158, TMEM184A, TMEM198, TMEM25, TMEM255A, TMEM255B, TMEM44, TMEM45A, TMEM74B, TMEM91, TMSB10, TNFAIP6, TNFAIP8, TNFRSF10D, TNFRSF11A, TNFRSF19, TNFRSF25, TNFRSF9, TNFSF12, TNIP1, TNNT1, TNXB, TOB2, TP53INP1, TP53INP2, TP73, TPBG, TPBGL, TPI1, TPPP3, TRABD2B, TRADD, TRAF1, TRAM2, TRIB3, TRIM36, TRIM46, TRPC1, TRPC6, TRPM4, TRPV4, TSC22D2, TSC22D3, TSPYL2, TTBK2, TUBA1A, TUBB2B, TXK, TXNIP, UAP1, UBC, UBE2O, UGCG, ULBP1, UPK1A, UPRT, USP53, VAV1, VEGFA, VEGFC, VIM, VKORC1, VLDLR, VSIG1, VSTM2L, WDR54, WFIKKN1, WIPF1, WNK4, WNT10B, WSB1, YEATS2, YPEL1, YPEL2, YPEL3, YPEL5, ZBTB1, ZBTB25, ZC3H6, ZC3HAV1L, ZCCHC2, ZDBF2, ZDHHC11, ZEB2, ZFHX2, ZFP28, ZFP42, ZFP82, ZFYVE1, ZFYVE28, ZMYND8, ZNF114, ZNF160, ZNF165, ZNF22, ZNF274, ZNF292, ZNF385A, ZNF395, ZNF404, ZNF425, ZNF470, ZNF528, ZNF554, ZNF582, ZNF654, ZNF747, ZNF772, ZNF790, ZNF821, ZNF841, ZP1, ZSWIM3, ZSWIM5
Column: 44319_2025_651_MOESM5_ESM.xlsx-A549_Up-external_gene_name

Genes (542): ABCC2, ABCF2, ABCG2, ABHD11, ACOX2, ADA, ADAM11, ADAT2, ADCY3, ADISSP, ADSL, AHRR, AKAP1, AKR1B10, ALDH1A3, ALDH3A1, ALDH3A2, ALDH4A1, ALG6, ALYREF, AMBP, AMER1, ANGPT1, ANKRD18B, ANKRD39, ANO1, APOO, AQP3, AR, ARHGEF26, ARL4D, ARMC6, ARRB2, ASB4, ASRGL1, ASTN2, ATAD3A, ATAD3B, ATOH8, ATP5MC1, ATPSCKMT, ATRIP, AUNIP, AXIN2, BAG3, BAMBI, BCCIP, BCL2, BCL2L11, BCS1L, BEND3, BIN1, BLMH, BMP4, BMPR1B, BOP1, BRIX1, BYSL, C11orf71, C1QBP, CACHD1, CAMK2D, CASTOR2, CBR3, CBX2, CCDC134, CCDC61, CCDC86, CCK, CCND3, CD14, CD22, CDAN1, CDC25A, CDC25B, CDCA7, CDH24, CEACAM6, CENPM, CENPP, CENPV, CEP131, CES1, CFH, CGN, CGNL1, CHAC2, CHAF1A, CHAF1B, CHID1, CHRNA5, CHTF18, CISD1, CLDN11, CLDN2, CLSPN, CLUH, CMTM8, COA3, COA4, COA7, COBLL1, COQ3, COQ8A, CPLX2, CSAD, CTSC, CTU2, CUTC, CYB5R5, CYC1, CYP19A1, CYP1B1, CYP24A1, CYP4F11, CYP4F3, DAAM2, DAGLA, DCAF13, DCTPP1, DDIAS, DDX51, DDX56, DEPDC7, DEPTOR, DGAT2, DHODH, DHRS11, DIMT1, DIO2, DIRAS3, DKC1, DKK1, DNAJB4, DOC2B, DOLK, DPH2, DSCC1, DTD2, E2F2, EAF2, EARS2, EBF1, EBNA1BP2, EEF2KMT, EFEMP1, EHF, EIF2B3, EML3, EML4, EN1, ENDOD1, EPHX1, ERMP1, EVA1C, EXOSC2, EXOSC4, F2RL2, FAH, FAM171A2, FANCA, FANCE, FANCG, FARSB, FCMR, FDXACB1, FDXR, FERMT1, FGFR3, FHOD1, FKBP4, FKBP5, FOXO1, FOXRED2, FPR1, FZD2, GAL, GALNT14, GALNT6, GATA2, GCDH, GCLM, GEMIN4, GEMIN5, GEMIN6, GGCT, GGT5, GINS2, GINS4, GLYCTK, GPAT3, GPATCH4, GPC1, GPR63, GPX2, GRWD1, GSC, GSR, GUCY1A2, HGH1, HHIP, HIF1A, HLF, HMOX1, HOXB2, HOXB4, HOXB5, HOXB8, HPDL, HPSE, HSPA1B, HSPA8, IFFO2, IFRD2, IGFL4, IL22RA1, IL24, IL6R, IMP4, IMPA2, INHBB, IQGAP2, ISLR2, ITPKB, JAKMIP3, JMJD4, KBTBD6, KCNF1, KCNH1, KITLG, KLRG1, KRT81, KRT86, LAP3, LAS1L, LHX4, LIG3, LIPE, LNP1, LONRF2, LPAR6, LPCAT2, LRFN1, LRP3, LRP4, LRRC8D, LRWD1, LSM10, LY6E, LYAR, MAGEE1, MANEAL, MCM10, MCM2, MCM3, MCM4, MCM5, MCM6, MCM7, MED12L, MEGF9, MESP1, MID1, MLXIPL, MMP2, MNS1, MON1A, MORC4, MPP3, MPV17L2, MRM1, MRPL12, MRPL20, MRPL24, MRPL38, MRPL4, MRPL46, MRPS12, MRPS25, MRTO4, MSH6, MTHFD1, MTSS2, MUC5AC, MUC5B, MYBBP1A, NAMPT, NAPRT, NARS2, NDUFAF4, NDUFAF8, NECTIN1, NEIL3, NEU3, NINJ1, NLE1, NME1, NOC2L, NOC4L, NOL12, NOL6, NOLC1, NOP16, NOP56, NPM3, NQO1, NQO2, NR0B1, NR2C2AP, NRARP, NRCAM, NSMF, NTHL1, NTMT1, NUDC, NUDT1, OLFM1, ORC1, OSGIN1, OSR1, OSR2, P2RY6, PA2G4, PACSIN3, PAK1IP1, PCDH7, PCDH9, PCDHAC2, PCDHGC3, PCNA, PDCD11, PDCD2L, PDE3A, PDK4, PDSS1, PEG10, PFAS, PGAM5, PHB1, PINX1, PITX1, PITX2, PKDCC, PKMYT1, PLA2G4A, PLCD4, PLCE1, PLCH1, PLCH2, PLD6, PLPP3, PLXNA2, PLXND1, PNO1, PODNL1, POLE2, POLE3, POLR1B, POLR1E, POLR1G, POLR1H, POLR3G, POLR3K, POMZP3, POP1, POP5, PPARGC1B, PPP1R14A, PPP2R1B, PRIM1, PRMT3, PRMT7, PROCR, PRPF4, PSMB9, PSMC3IP, PTGER4, PTGES, PTGES2, PTK2B, PTRH1, PUM3, PYCR3, QTRT1, R3HCC1, RAB3IL1, RABEPK, RAD54L, RANBP1, RAP1GAP, RASD1, RASSF10, RASSF9, RBM14, RBM20, RDH10, RFC3, RHBDL3, RHOV, RNASEH2A, RNF43, RPS10, RRP12, RRP7A, RRP9, RRS1, RSAD1, RTEL1, RTTN, RUMY3, RUMY4, S1PR3, S1PR5, SCARA3, SCARA5, SCFD2, SCLY, SECTM1, SEMA6B, SEPTIN4, SERINC5, SETMAR, SFXN2, SFXN4, SH3BP5, SH3PXD2A, SKIDA1, SLC12A2, SLC16A14, SLC19A1, SLC1A3, SLC25A10, SLC25A15, SLC25A19, SLC25A22, SLC27A2, SLC2A8, SLC35G1, SLC43A1, SLC47A1, SLC48A1, SLC4A11, SLC5A6, SLC9A2, SLCO2B1, SLITRK5, SMPD2, SNAPC5, SNRNP25, SNX18, SORD, SOX18, SOX2, SOX7, SPOUT1, SPRYD4, SRM, SRPX2, SRXN1, SSBP3, ST3GAL4, ST8SIA4, STEAP1, STEAP2, STK32B, SULF2, SYT6, TACO1, TAF9B, TAP2, TBC1D30, TBL3, TEAD4, TEDC2, TERT, TFEB, TFPI2, THOC3, THOC5, TIMM10, TIMM21, TIMM50, TIMM8A, TIPIN, TLR1, TMEM120B, TMEM131L, TMEM177, TMEM201, TMEM37, TMT1B, TNFRSF1A, TNFRSF21, TOMM40, TONSL, TOR3A, TOX2, TPD52L1, TRAIP, TRAP1, TRIM14, TRIM67, TRMT1, TRMT61A, TSEN2, TSEN54, TTC4, TTLL12, TTPA, TWNK, UBIAD1, UCP2, UFSP1, UMPS, URB1, URB2, UTP14A, UTP15, UTP20, VARS1, VASH2, VASN, WDR3, WDR4, WDR46, WDR76, WDR77, WIF1, WNK2, WNT5A, WT1, XRCC2, XYLB, ZFP69B, ZMYND19, ZNF30, ZNF341, ZNF488, ZNF589, ZNF593, ZNF724, ZNRF3
Column: 44319_2025_651_MOESM5_ESM.xlsx-A549_Down-ensembl_gene_id

Genes (543): ABCC2, ABCF2, ABCG2, ABHD11, ACOX2, ADA, ADAM11, ADAT2, ADCY3, ADISSP, ADSL, AHRR, AKAP1, AKR1B10, ALDH1A3, ALDH3A1, ALDH3A2, ALDH4A1, ALG6, ALYREF, AMBP, AMER1, ANGPT1, ANKRD18B, ANKRD39, ANO1, APOO, AQP3, AR, ARHGEF26, ARL4D, ARMC6, ARRB2, ASB4, ASRGL1, ASTN2, ATAD3A, ATAD3B, ATOH8, ATP5MC1, ATPSCKMT, ATRIP, AUNIP, AXIN2, BAG3, BAMBI, BCCIP, BCL2, BCL2L11, BCS1L, BEND3, BIN1, BLMH, BMP4, BMPR1B, BOP1, BRIX1, BYSL, C11orf71, C1QBP, CACHD1, CAMK2D, CASTOR2, CBR3, CBX2, CCDC134, CCDC61, CCDC86, CCK, CCND3, CD14, CD22, CDAN1, CDC25A, CDC25B, CDCA7, CDH24, CEACAM6, CENPM, CENPP, CENPV, CEP131, CES1, CFH, CGN, CGNL1, CHAC2, CHAF1A, CHAF1B, CHID1, CHRNA5, CHTF18, CISD1, CLDN11, CLDN2, CLSPN, CLUH, CMTM8, COA3, COA4, COA7, COBLL1, COQ3, COQ8A, CPLX2, CSAD, CTSC, CTU2, CUTC, CYB5R5, CYC1, CYP19A1, CYP1B1, CYP24A1, CYP4F11, CYP4F3, DAAM2, DAGLA, DCAF13, DCTPP1, DDIAS, DDX51, DDX56, DEPDC7, DEPTOR, DGAT2, DHODH, DHRS11, DIMT1, DIO2, DIRAS3, DKC1, DKK1, DNAJB4, DOC2B, DOLK, DPH2, DSCC1, DTD2, E2F2, EAF2, EARS2, EBF1, EBNA1BP2, EEF2KMT, EFEMP1, EHF, EIF2B3, EML3, EML4, EN1, ENDOD1, EPHX1, ERMP1, EVA1C, EXOSC2, EXOSC4, F2RL2, FAH, FAM171A2, FANCA, FANCE, FANCG, FARSB, FCMR, FDXACB1, FDXR, FERMT1, FGFR3, FHOD1, FKBP4, FKBP5, FOXO1, FOXRED2, FPR1, FZD2, GAL, GALNT14, GALNT6, GATA2, GCDH, GCLM, GEMIN4, GEMIN5, GEMIN6, GGCT, GGT5, GINS2, GINS4, GLYCTK, GPAT3, GPATCH4, GPC1, GPR63, GPX2, GRWD1, GSC, GSR, GUCY1A2, HGH1, HHIP, HIF1A, HLF, HMOX1, HOXB2, HOXB4, HOXB5, HOXB8, HPDL, HPSE, HSPA1B, HSPA8, IFFO2, IFRD2, IGFL4, IL22RA1, IL24, IL6R, IMP4, IMPA2, INHBB, IQGAP2, ISLR2, ITPKB, JAKMIP3, JMJD4, KBTBD6, KCNF1, KCNH1, KITLG, KLRG1, KRT81, KRT86, LAP3, LAS1L, LHX4, LIG3, LIPE, LNP1, LONRF2, LPAR6, LPCAT2, LRFN1, LRP3, LRP4, LRRC8D, LRWD1, LSM10, LY6E, LYAR, MAGEE1, MANEAL, MCM10, MCM2, MCM3, MCM4, MCM5, MCM6, MCM7, MED12L, MEGF9, MESP1, MID1, MLXIPL, MMP2, MNS1, MON1A, MORC4, MPP3, MPV17L2, MRM1, MRPL12, MRPL20, MRPL24, MRPL38, MRPL4, MRPL46, MRPS12, MRPS25, MRTO4, MSH6, MT-ND6, MTHFD1, MTSS2, MUC5AC, MUC5B, MYBBP1A, NAMPT, NAPRT, NARS2, NDUFAF4, NDUFAF8, NECTIN1, NEIL3, NEU3, NINJ1, NLE1, NME1, NOC2L, NOC4L, NOL12, NOL6, NOLC1, NOP16, NOP56, NPM3, NQO1, NQO2, NR0B1, NR2C2AP, NRARP, NRCAM, NSMF, NTHL1, NTMT1, NUDC, NUDT1, OLFM1, ORC1, OSGIN1, OSR1, OSR2, P2RY6, PA2G4, PACSIN3, PAK1IP1, PCDH7, PCDH9, PCDHAC2, PCDHGC3, PCNA, PDCD11, PDCD2L, PDE3A, PDK4, PDSS1, PEG10, PFAS, PGAM5, PHB1, PINX1, PITX1, PITX2, PKDCC, PKMYT1, PLA2G4A, PLCD4, PLCE1, PLCH1, PLCH2, PLD6, PLPP3, PLXNA2, PLXND1, PNO1, PODNL1, POLE2, POLE3, POLR1B, POLR1E, POLR1G, POLR1H, POLR3G, POLR3K, POMZP3, POP1, POP5, PPARGC1B, PPP1R14A, PPP2R1B, PRIM1, PRMT3, PRMT7, PROCR, PRPF4, PSMB9, PSMC3IP, PTGER4, PTGES, PTGES2, PTK2B, PTRH1, PUM3, PYCR3, QTRT1, R3HCC1, RAB3IL1, RABEPK, RAD54L, RANBP1, RAP1GAP, RASD1, RASSF10, RASSF9, RBM14, RBM20, RDH10, RFC3, RHBDL3, RHOV, RNASEH2A, RNF43, RPS10, RRP12, RRP7A, RRP9, RRS1, RSAD1, RTEL1, RTTN, RUMY3, RUMY4, S1PR3, S1PR5, SCARA3, SCARA5, SCFD2, SCLY, SECTM1, SEMA6B, SEPTIN4, SERINC5, SETMAR, SFXN2, SFXN4, SH3BP5, SH3PXD2A, SKIDA1, SLC12A2, SLC16A14, SLC19A1, SLC1A3, SLC25A10, SLC25A15, SLC25A19, SLC25A22, SLC27A2, SLC2A8, SLC35G1, SLC43A1, SLC47A1, SLC48A1, SLC4A11, SLC5A6, SLC9A2, SLCO2B1, SLITRK5, SMPD2, SNAPC5, SNRNP25, SNX18, SORD, SOX18, SOX2, SOX7, SPOUT1, SPRYD4, SRM, SRPX2, SRXN1, SSBP3, ST3GAL4, ST8SIA4, STEAP1, STEAP2, STK32B, SULF2, SYT6, TACO1, TAF9B, TAP2, TBC1D30, TBL3, TEAD4, TEDC2, TERT, TFEB, TFPI2, THOC3, THOC5, TIMM10, TIMM21, TIMM50, TIMM8A, TIPIN, TLR1, TMEM120B, TMEM131L, TMEM177, TMEM201, TMEM37, TMT1B, TNFRSF1A, TNFRSF21, TOMM40, TONSL, TOR3A, TOX2, TPD52L1, TRAIP, TRAP1, TRIM14, TRIM67, TRMT1, TRMT61A, TSEN2, TSEN54, TTC4, TTLL12, TTPA, TWNK, UBIAD1, UCP2, UFSP1, UMPS, URB1, URB2, UTP14A, UTP15, UTP20, VARS1, VASH2, VASN, WDR3, WDR4, WDR46, WDR76, WDR77, WIF1, WNK2, WNT5A, WT1, XRCC2, XYLB, ZFP69B, ZMYND19, ZNF30, ZNF341, ZNF488, ZNF589, ZNF593, ZNF724, ZNRF3
Column: 44319_2025_651_MOESM5_ESM.xlsx-A549_Down-external_gene_name

Genes (953): AAMDC, ABCA5, ABCB5, ABCC1, ABHD14B, ABHD4, ABTB1, ACADS, ACAT2, ACP5, ACSF2, ACSL3, ACSS2, ADAM10, ADAM12, ADAMTS18, ADM, ADPRHL1, ADPRM, ADSS1, AFF3, AGAP2, AHNAK2, AK4, ALDH2, ALDH7A1, ALDOC, AMOT, AMPD3, ANAPC16, ANKDD1A, ANKRD37, ANKZF1, ANO7, ANXA5, APBB3, APLN, APOD, APOE, APOLD1, ARFGAP1, ARFGEF3, ARFIP2, ARHGAP4, ARHGEF17, ARLN, ARRDC2, ARRDC4, ASIC1, ASIP, ASPH, ASRGL1, ATG10, ATG16L2, ATP11A, ATP6AP1, ATP6V0A1, ATP6V0D1, ATP7A, ATP8B3, AZIN2, B4GALNT4, B4GALT7, BAAT, BBC3, BBS2, BCAN, BCDIN3D, BCL6, BCLAF3, BEND5, BEST1, BFSP1, BFSP2, BHLHE40, BHLHE41, BIRC7, BKGD, BLOC1S1, BMAL1, BMF, BNIP3, BNIP3L, BPHL, BSDC1, BTBD19, BTG1, BTN2A2, BTNL9, C11orf68, C11orf71, C12orf57, C14orf132, C16orf86, C16orf89, C21orf91, C2orf72, C2orf81, C8orf58, C8orf82, CA5B, CA9, CACFD1, CALCOCO1, CALCR, CAPG, CAPN3, CAPN5, CASP9, CBFA2T3, CBX5, CBX7, CCDC136, CCDC171, CCDC28A, CCN5, CCND1, CCNG2, CCT6B, CD109, CD59, CDH19, CDIP1, CDK19, CDK5R1, CEACAM1, CEP112, CEP131, CEP68, CFAP20DC, CFAP61, CFAP96, CGNL1, CHAC1, CHCHD6, CHPF, CHRDL2, CIITA, CLCN6, CLCN7, CLDN14, CLDN15, CLK1, CNFN, CNPPD1, COL9A1, COMT, COQ8A, COXFA4L2, CPA4, CPEB4, CPNE5, CREB3L4, CREBRF, CRTAC1, CRYAB, CRYL1, CRYM, CSPG5, CSTB, CTSD, CTSF, CTSS, CTSV, CUBN, CYB5D2, CYGB, CYLD, CYP19A1, CYP27A1, D2HGDH, DAAM1, DACT3, DARS1, DCAF6, DCT, DCTN6, DDHD2, DDIT4, DDT, DDX25, DDX41, DENND2D, DEPTOR, DEXI, DHCR24, DHCR7, DHRS1, DHRS11, DHRS13, DHRS2, DHX40, DIPK1A, DIPK1B, DIPK1C, DIPK2A, DLX4, DNAJB2, DNAJC22, DNAJC25, DNASE1, DNASE1L1, DNASE2, DNPH1, DOK3, DPH6, DPYSL2, DPYSL4, DRC5, DRC9, DTNA, DTX4, DUSP23, DUSP9, DYNLT3, DYNLT4, E2F7, EEF1A1, EFNA3, EFR3B, EGLN1, EGR1, EHD2, EIF1AD, EIF4B, ELF1, EMP1, ENO1, ENO2, EPG5, EPHA2, EPHB3, EPOP, EPOR, EPS15, EPS8L2, ERFE, ERG28, ERO1A, ESCO1, ESPN, ESRP1, ETV3, EVI5L, F11R, FABP7, FAHD2A, FAM117B, FAM13B, FAM162A, FAM167B, FAM180B, FAM216A, FAM227B, FAM228B, FAM76B, FARP2, FAXDC2, FBXL16, FBXL20, FBXL7, FBXO2, FBXO25, FBXO32, FBXO46, FBXW4, FBXW9, FCGRT, FCRLA, FDFT1, FEZ1, FGFBP2, FHL2, FKBP9, FLNB, FLYWCH1, FMN2, FN1, FNDC10, FNIP2, FOSL2, FOXD1, FOXN3, FOXO6, FRAT1, FRMD8, FSTL5, FYN, FZD6, GAA, GAB2, GABARAPL2, GABRA3, GAD1, GADD45B, GALNT3, GAPDH, GAPDHS, GBE1, GDF15, GDPD5, GLMP, GLUL, GM2A, GNAS, GNE, GNPTG, GOLGA8A, GPC5, GPI, GPR146, GPR153, GPR157, GPR176, GPR85, GPSM3, GRAP, GRK3, GRN, GSN, GSTA4, GSTZ1, GUK1, GXYLT2, GYG2, GYS1, H1-2, H2AC25, H2AC6, H2BC21, H2BC5, H3C6, H6PD, HADHB, HAGH, HAGHL, HAS2, HBP1, HDAC11, HDAC5, HDHD5, HELZ2, HERC3, HES1, HEXA, HEXIM1, HILPDA, HK1, HK2, HKDC1, HLA-A, HLA-B, HLA-C, HLA-E, HLA-G, HMGCL, HMGCR, HMGCS1, HOXA13, HOXD1, HP1BP3, HPCAL4, HPDL, HPRT1, HR, HSD11B1L, HSD17B14, HSD17B7, HSPA12A, HSPG2, HTR2C, HTRA1, IDH1, IDH2, IDH3G, IDI1, IER3, IFI27L2, IFI6, IFIT3, IFITM3, IFT70A, IFT81, IGBP1, IGF1R, IGFBP5, IGSF11, IKZF2, IL17D, IL1RAP, IL21R, IL6ST, INAFM2, ING4, INHA, INHBE, INSIG1, INSIG2, INSR, IQSEC2, IRAK4, ISG20, ITM2B, JAG2, JARID2, JMJD6, JMY, JUN, JUND, KCNAB2, KCNIP2, KCNJ4, KCTD11, KDM3A, KDM4B, KDM4C, KDM5B, KIF1A, KIF25, KIF3C, KLC4, KLF10, KLHL24, KLHL6, KRABD3, KREMEN2, KRT81, KRTAP19-1, LAMTOR5, LARP6, LDB3, LDHA, LDLR, LEPROTL1, LGALS1, LGALS3, LGI3, LHPP, LIMS2, LMLN, LNPK, LOXL1, LRAT, LRRC23, LRRC39, LRRN4CL, LSS, LYRM9, LZTFL1, LZTS2, MAFB, MAFF, MAGED2, MAL, MAN1B1, MAP2K1, MAP7D2, MAPK3, MAST1, MBP, MBTD1, ME1, MEIS3, MET, MFGE8, MGAT1, MGP, MGST3, MIB1, MICAL1, MIDEAS, MINDY2, MKRN1, MLANA, MLLT3, MLPH, MMP24OS, MNX1, MOAP1, MOSPD1, MPI, MPV17, MR1, MS4A15, MSMO1, MSRB2, MST1, MTHFR, MTURN, MUC1, MVD, MVK, MXD4, MXI1, MXRA7, MYEOV, MYH10, MYO1D, MYO1E, MYO1F, MYO9B, MYOM2, MYSM1, NAGLU, NARF, NAT16, NATD1, NBR1, NCAM1, NCDN, NCKIPSD, NDRG1, NDUFB7, NEK7, NFIL3, NFKBIZ, NHSL3, NIPSNAP1, NLGN4X, NLRX1, NMRK2, NOP53, NOTCH3, NPAS2, NPC2, NR4A1, NR5A2, NRAP, NRBP2, NREP, NRG3, NRN1, NSG1, NT5C, NT5DC1, NUDT14, NUDT18, NUDT8, NUPR1, NXPH4, OBSL1, OCA2, OCEL1, ODAD4, OLFM1, OPRL1, OPTN, OR7A5, ORAI3, OS9, OSBPL10, OST4, P2RX7, P2RY11, P4HA1, P4HA2, PAK3, PAM, PAQR6, PAQR8, PARN, PARVB, PBLD, PBXIP1, PCCA, PCK2, PCMTD2, PCSK9, PCYT2, PDCD4, PDE2A, PDE4DIP, PDE9A, PDK1, PDK3, PDLIM1, PDZD4, PERM1, PEX11A, PEX39, PFKFB2, PFKFB3, PFKFB4, PFKL, PFKP, PGAM1, PGGHG, PGK1, PGM1, PGPEP1, PGRMC2, PHF21A, PIANP, PIGS, PIGZ, PIK3C3, PIK3IP1, PIK3R3, PIM1, PINK1, PIP4K2A, PKD1, PKHD1, PKIA, PKLR, PKM, PLA1A, PLAAT1, PLCL1, PLCXD1, PLEKHA2, PLEKHB1, PLEKHH1, PLEKHM3, PLOD1, PLOD2, PLXNA2, PLXNB2, PMEL, PNLIPRP3, PNMA6A, PNPLA3, PNRC1, PODN, POFUT4, POU3F3, PPDPF, PPFIA4, PPM1H, PPM1N, PPME1, PPP1R13L, PPP1R3E, PRCD, PRDM7, PRDX2, PRDX5, PRELID2, PRELP, PRKAR1B, PRKCA, PRKCH, PRKCSH, PROS1, PRPSAP2, PSAP, PTCH1, PTCRA, PTEN, PTGES, PTK2B, PTP4A3, PTPRM, PTPRR, PTPRU, PYGB, QDPR, QPRT, R3HCC1L, RAB17, RAB20, RAB27A, RAB3A, RAB5B, RAMAC, RANBP10, RASD2, RASGRP3, RASSF2, RBM3, RDH8, REEP6, RFX2, RFX4, RGS1, RGS10, RGS12, RGS2, RGS20, RGS3, RHBDD2, RHEBL1, RHOQ, RIMKLA, RIPK4, RLBP1, RMI2, RNF103, RNF113A, RNF122, RNF170, RNF19A, RNF19B, RNF24, RNF44, RNLS, RNMT, RNPEPL1, ROBO2, ROPN1B, RORA, RORB, RPS6KA2, RRAGA, RSPH3, RTL8A, RTL8C, RTN2, RXRG, S100A10, S100A2, S100A3, S100A4, SAMD10, SAMD4A, SAMD9, SAMTOR, SAP30, SARAF, SAT1, SC5D, SCARB1, SCD, SCGB1D2, SCML4, SDC3, SDC4, SDCBP, SEC14L1, SEC61G, SEL1L3, SELENBP1, SELENOH, SEMA6A, SEMA7A, SEPTIN10, SEPTIN6, SERF2, SERGEF, SERINC1, SERINC2, SERINC3, SERPINB6, SERPINB9, SERPINE2, SERPINF1, SEZ6L2, SFXN3, SGCD, SGSH, SH3BP4, SH3PXD2A, SHFL, SHMT2, SIGLEC15, SLAMF9, SLC12A7, SLC15A4, SLC16A4, SLC19A2, SLC1A1, SLC1A4, SLC25A1, SLC25A36, SLC25A42, SLC25A48, SLC26A11, SLC28A3, SLC2A1, SLC2A3, SLC2A6, SLC30A3, SLC41A3, SLC44A2, SLC5A10, SLC6A17, SLC6A6, SLC7A1, SLC8A2, SLCO5A1, SLFN5, SMIM14, SMIM19, SMS, SNAP25, SNCB, SNTA1, SNX25, SPAG4, SPATA20, SPEF2, SPESP1, SPRY1, SPSB3, SPTA1, SQLE, SREBF1, SREBF2, ST3GAL1, ST3GAL6, ST6GAL1, STARD4, STC1, STING1, STON1, STXBP1, SULT1C2, SUMF2, SUN1, SUSD6, SWAP70, SYDE1, SYNJ1, SYT5, SYTL2, TANC1, TBC1D2, TBC1D9B, TBXAS1, TCAF2, TCEA2, TCN2, TDRD3, TDRD7, TENT5C, TEPSIN, TESK2, TFEB, TFPI, TFRC, TGFBR1, TIAM2, TKFC, TLE6, TM4SF19, TM7SF2, TMC8, TMCC3, TMEM121B, TMEM129, TMEM132A, TMEM134, TMEM141, TMEM145, TMEM151B, TMEM219, TMEM45A, TMEM53, TMEM59, TMEM74B, TMEM8B, TMOD1, TMSB10, TNFRSF13C, TNIP1, TNNT1, TNS1, TOM1, TOM1L2, TOMM20, TP53, TP53INP1, TP53INP2, TPBGL, TPD52, TPI1, TRAPPC6A, TRIB2, TRIM2, TRIM63, TRIOBP, TRO, TRPM1, TRPT1, TSC22D3, TSKU, TSPAN10, TSPAN14, TSPAN17, TSPAN3, TSPAN31, TSPYL2, TSPYL4, TST, TTC3, TTC8, TUBA1A, TULP3, TXNIP, TXNRD3, UBALD1, UBALD2, UBAP1L, UBASH3B, UBE2O, UBXN6, UPK1A, UPP1, USE1, USP44, USP49, VASN, VAT1, VEGFA, VIM, VKORC1, VLDLR, VPS51, WBP2, WDR37, WDR45, WDR54, WSB1, XPNPEP1, XRN1, YPEL1, YPEL2, YPEL3, YPEL4, YPEL5, ZC3H12A, ZC4H2, ZCCHC17, ZDBF2, ZDHHC24, ZDHHC4, ZER1, ZFYVE1, ZFYVE16, ZMYM2, ZNF114, ZNF160, ZNF284, ZNF292, ZNF350, ZNF358, ZNF395, ZNF419, ZNF470, ZNF501, ZNF516, ZNF548, ZNF557, ZNF580, ZNF624, ZNF688, ZNF749, ZNF76, ZNF772, ZNF773, ZNF880, ZP1, ZSWIM5
Column: 44319_2025_651_MOESM5_ESM.xlsx-501-MEL_Up-ensembl_gene_id

Paper: PMC12852801 (part 10 of 11)
